Paper: PMC5767003
Source: Rummagene, which extracts columns of genes from supplementary tables. Genes are given as human symbols even where the study used another organism, and not in the table's order.

Column: 40364_2018_118_MOESM1_ESM.xlsx-Additional_table_2-Additional_table_2_Description_of_the_primary_antibodies
Genes (12): WDR1 PHB1 MPST SRC TUBB1 CRKL ITGB3 ITGA2B HSPA8 ERP29 ACTN4 ACTN1

Column: 40364_2018_118_MOESM1_ESM.xlsx-Additional_table_3-Additional_table_3_Function_of_proteins_biomarkers_relation_to_ovarian_cancer_and_platelet_function
Genes (12): ERP29 ITGB3 ACTN1 HSPA8 WDR1 PHB1 TLN1 ACTN4 SRC MPST SERPINB6 CRKL

Column: 40364_2018_118_MOESM1_ESM.xlsx-Additional_table_4-Additional_table_4_Predicted_functional_partners_for_identified_biomarkers
Genes (18): PTPRA CAV1 EGFR PTK2B RAPGEF1 CBL VDR MAP4K1 RACK1 PTPN1 ERBB2 ABL1 BCAR1 ESR1 CTNND1 PTK2 STAT3 ITGAV

Column: 40364_2018_Article_118.nxml--Gene_ontology_name
Caption: a functional relevance to ovarian cancer, normal platelet biology and platelet-associated pathological conditions (Table **4**)  Function of proteins biomarkers in relation to ovarian cancer and plateletsovarian cancerACTN1ACTN4CD41/CD61CRKLERP29GELSHSPA8MPSTPHBSRCSERPINB6TLN1TUBB1, TUBA4WDR1
Genes (28): PGM1 TUBA8 HSPA8 ERP29 TUBB1 TPM1 PRKAR2B HSPA9 WDR1 PRKAR1A ACTB PHB1 TUBA1C MED22 TLN1 HP CNDP2 ACTN4 SRC ITGA2B ACTN1 CAPZA1 TUBA4A CRKL ITGB3 NSFL1C RNH1 MPST

Column: 40364_2018_Article_118.nxml--Protein_name
Genes (11): ERP29 HSPA8 SRC WDR1 TLN1 ACTN4 PHB1 ACTN1 MPST CRKL SERPINB6
